Paper: PMC4535844
Gene lists read by software from the paper's tables and supplementary files (Rummagene). Names were converted to human gene symbols, whatever the organism studied; row order is not kept.

Column: main.pdf-0-Unnamed_0
Genes (8): MTNAP1 EXOSC4 VPS4B ALAS1 HHAT RAC1 EXOSC1 SKIC2
